Paper: PMC6097335
Source: Rummagene, which extracts columns of genes from supplementary tables. Genes are given as human symbols even where the study used another organism, and not in the table's order.

Column: 13059_2018_1494_MOESM1_ESM.xlsx-TableS1_1-Unnamed_7
Caption: a CRISPR-based screen aimed at identification of p53-bound enhancers that are required for OIS [**1**]  Table S1. OIS-responsive bi-directional transcriptional units. Table S2. sgRNA oligo list. Table S3. CRISPR screen analysis. Table S4. Primer list. (XLSX 728 kb)
Genes (618): ABCA1, ABCA8, ABCC4, ABHD5, ABLIM3, ACR, ACSL4, ACTBL2, ADAM28, ADAMTS5, ADAMTS9, ADGB, ADGRF1, ADGRF5, ADM, ADNP2, ADORA2A, ADRA1D, ADRB2, AGA, AHR, AK2, AK5, AKAP13, AKR1E2, AMIGO1, AMN1, AMOTL1, AMPD3, ANKH, ANKRD2, ANOS1, ANPEP, ANTXR1, AP3M2, APOB, ARAP2, AREG, ARF6, ARGLU1, ARHGAP22, ARHGAP24, ARHGAP25, ARHGAP29, ARHGEF28, ARMC2, ARRDC3, ARSG, ASAP1, ASAP2, ASB7, ASIC2, ASS1, ASTN2, ATOSA, ATP2B1, AUH, B3GALT5, BAALC, BANP, BCAR3, BCAS1, BCKDHB, BCL2L1, BCL2L10, BCR, BHLHE40, BIRC3, BMP10, BMP7, BMPER, BNC2, BOD1, BOD1L1, BTBD9, BTG1, BTG2, BZW1, C1D, C1QTNF1, C1orf87, C3orf52, CA10, CADPS, CAMK2G, CASP8AP2, CASS4, CAV1, CCBE1, CCDC171, CCDC3, CCN1, CCNL1, CCR3, CCR7, CD109, CD180, CD207, CD36, CD44, CD46, CD82, CDC42BPA, CDC42EP3, CDC50A, CDCP1, CDH11, CDH20, CDKN1A, CDKN2B, CEP126, CFAP45, CFAP54, CFAP95, CHIC2, CHRDL1, CHRM5, CHST11, CHST2, CHST3, CITED4, CLDN1, CLDN16, CLEC14A, CLEC3B, CMBL, CNIH3, COA1, COL11A1, COL6A1, COL6A2, COL6A3, COPS8, CORO2B, COX4I2, COXFA4L3, CP, CPA5, CPNE4, CRH, CSF2, CST4, CTNNBIP1, CUBN, CXCL8, CXCR6, CYB5B, CYP26B1, CYYR1, DAP, DCANP1, DCBLD2, DDX10, DENND2A, DENND2B, DGKG, DIPK2B, DKK2, DLX2, DMRTA1, DNAH5, DNAJB6, DOCK9, DPF3, DPP4, DTX4, DUSP4, DUSP6, DYRK2, ECE1, EDAR, EFEMP1, EFNB1, EGFR, EHF, EIF3H, ELK3, ENO1, EOMES, EPCAM, EPHX4, ERBB4, EREG, ERMP1, ETS2, ETV1, ETV4, EVA1A, EVC, F2RL1, F3, FABP5, FAM162A, FAM20C, FAM241A, FAM9B, FASLG, FBXL7, FBXO15, FBXW7, FGF1, FGF14, FHL2, FILIP1L, FJX1, FKBP1A, FMN1, FMNL2, FNDC3B, FOXF1, FRMD4A, FRMD6, FSTL5, FYCO1, FYN, GALNT1, GALNT15, GALNT4, GAP43, GCNT2, GDNF, GFPT1, GJA1, GKN2, GLIS3, GLRX, GM2A, GPHN, GPR156, GPR157, GPR68, GRK5, GSDMC, GSK3B, GSX2, GUCY1A2, GYPC, H6PD, HAO1, HAPSTR1, HAS2, HEATR6, HECTD2, HEPACAM, HMGA2, HNF4G, HOOK1, HS3ST3A1, HTT, ICOSLG, IDO2, IER3, IER5, IFNGR1, IGF2, IGF2BP2, IGF2BP3, IKBKB, IKZF2, IL1B, IL37, IL4R, INHBA, INMT, INSC, IQCJ, IRAK2, IRF1, ITGA11, ITGA2, ITGB5, ITGB6, ITPRID2, IVNS1ABP, KATNAL1, KCNA2, KCNA4, KCNAB1, KCNJ15, KCNJ6, KCNMA1, KCNMB2, KIAA1549, KIAA2013, KLF7, KLHL36, KPRP, KRR1, KYNU, LAMA3, LAMA4, LAMC2, LEKR1, LIF, LIMS1, LMNTD1, LNX1, LONRF2, LRATD2, LRIG1, LRIG3, LRMDA, LRP12, LRRC17, LRRC32, LRTM1, LTBP1, LTBP2, LURAP1L, LYST, M1AP, MACROH2A1, MAFB, MAGEB2, MAMDC2, MAML3, MAN1C1, MAP3K5, MAP3K7CL, MAP7, MAPK10, MARCHF1, MAST4, MCC, MDFIC, ME3, MEF2C, MEIS1, MEOX1, METTL15, MGAT5, MICAL2, MINDY4, MKLN1, MMADHC, MME, MMP14, MRPS22, MSI2, MSR1, MSRB3, MSX2, MTAP, MTARC1, MTX2, MUSK, MXRA5, MYEOV, MYH15, MYL10, MYO1B, MYO5A, MYOZ2, MYSM1, NABP1, NALF1, NAV1, NCOR2, NDP, NDUFB4, NEDD4L, NFKB2, NIBAN2, NKX3-1, NKX6-3, NMNAT3, NPAS2, NPBWR1, NR2E3, NT5C1B-RDH14, NT5E, NTM, NTPCR, NYAP2, OAT, OMA1, ONECUT1, OSBP2, OSMR, OSR1, OXA1L, P2RY2, P3H2, PACRG, PAG1, PAK6, PAMR1, PAPPA, PAX8, PCDH18, PCDH9, PCED1B, PCGF5, PCNX1, PDCD6IP, PDE4B, PDHX, PDK3, PGS1, PHC2, PHKA1, PHLDA1, PHLDB2, PID1, PIEZO2, PIGN, PIGY, PIK3CD, PITPNB, PITPNC1, PITX1, PKD1L2, PLAT, PLAU, PLCXD2, PLEKHA5, PLEKHG7, PLN, PLOD1, PLPPR4, PLXNA1, PMAIP1, PNPLA4, POU2AF1, POU2F2, PPIF, PPP1R1C, PPP1R3C, PRAG1, PRDM1, PREP, PRF1, PRKCE, PRLR, PRNP, PRSS35, PTPRC, PTPRU, PTTG1, PTX3, PXDN, PXDNL, QKI, QPCT, RAB27B, RAD51B, RAP1GAP2, RAPGEF4, RARB, RB1CC1, RBPJ, REEP3, RELB, RFPL4B, RGS3, RHBDF2, RHOB, RIN2, RIN3, RIPK2, RIPOR3, RMDN2, RNF152, RNF182, RNF24, ROBO4, RPAP3, RPTN, RRM2B, RUNX2, RYR3, S100Z, SARAF, SASH1, SCARB1, SCHIP1, SCOC, SEMA6D, SERPINE2, SESN1, SFRP1, SH2D4B, SH3KBP1, SH3PXD2A, SH3RF2, SH3TC2, SIGLEC15, SLAMF1, SLC10A6, SLC14A1, SLC16A6, SLC20A1, SLC22A5, SLC24A2, SLC24A4, SLC25A27, SLC2A1, SLC35F5, SLC37A2, SLC46A3, SLC7A4, SLC7A7, SLC9A7, SMIM3, SMNDC1, SMURF2, SNAP25, SNX11, SNX13, SNX19, SOD2, SOD3, SOST, SOX6, SPARC, SPATA13, SPATA18, SPATC1, SPCS3, SPRED1, SPRED2, SPRY2, SPRY4, SQOR, SRPX2, ST3GAL5, STC1, STC2, STK31, STK32B, STN1, STPG4, SULT1C2, SULT1C4, SVEP1, SVIL, SYK, SYNDIG1, TAFA3, TANC1, TBL1X, TBX2, TBX3, TCIM, TCP11, TENT5A, TERF2, TFAP2C, TGFB2, TGM2, THRB, THSD4, THUMPD2, TIFAB, TIMP3, TIPARP, TLE1, TLN2, TM4SF1, TM4SF18, TMC1, TMCC2, TMCO5A, TMEM131, TMEM132C, TMEM158, TMEM200A, TMEM212, TMEM38B, TMEM47, TMX1, TNFRSF11B, TNFSF18, TNFSF8, TNIP1, TOP1, TOX2, TPBG, TPCN1, TPRG1, TRIB2, TRIM32, TRIM55, TRIML1, TRPS1, TRPV2, TSHZ3, TSPAN14, TSPAN9, TUBD1, UBE2E3, UBE2H, UBE3D, UBL3, UGCG, UQCC1, USP24, USP9Y, VAPA, VEPH1, WDR5, WIPI1, WLS, WNT5A, XCL2, XPC, ZBED2, ZFP36L1, ZFP36L2, ZFP42, ZFX, ZMAT4, ZNF233, ZNF30, ZNF518B, ZNF608, ZNF621, ZNF792

Column: 13059_2018_1494_MOESM1_ESM.xlsx-TableS1_2-Unnamed_7
Genes (765): AACS, AAK1, AARD, ABCC2, ABHD3, ABI3, ACOT11, ACSL3, ACSS1, ACTB, ACTL8, ADAMTS1, ADAMTS2, ADAMTS4, ADAMTS6, ADCY3, ADD3, ADGRG6, ADGRL3, ADTRP, AKAP6, AKAP7, AKR1E2, ALCAM, ALDOA, ALPK1, ANKFN1, ANKRD1, ANKRD18B, ANKRD33B, ANO3, ANP32B, ANP32E, ANXA8L1, AOPEP, APOLD1, APPL2, ARGLU1, ARHGAP11A, ARHGAP20, ARHGAP28, ARID5B, ARL4D, ARL6IP6, ARMC9, ARNT2, ARRDC4, ASIP, ASPM, ATAD2, ATOH8, ATP10A, ATP11C, ATP2B4, ATP6V1G3, ATP8B2, AURKB, AXL, B3GLCT, BARD1, BASP1, BBS12, BCAS1, BCL2, BDNF, BHLHE41, BLID, BOC, BOD1L1, BOLA1, BPGM, BRCA2, BRI3, BRIP1, BTBD3, BTN2A1, BUB1, BUB3, C12orf75, C17orf67, C18orf54, C1GALT1C1, C1orf198, C8orf34, C9orf40, CA4, CACNA1A, CAMKK1, CAPRIN2, CBR3, CBS, CBX2, CCDC148, CCDC28A, CCDC54, CCDC71L, CCDC80, CCDC85A, CCIN, CCN5, CCNA2, CCNF, CD22, CDC20, CDC42EP3, CDC42EP4, CDC7, CDCA7, CDH2, CDIN1, CDK14, CDK5RAP2, CDKL1, CDKN1B, CDKN2C, CDKN3, CDRT15L2, CENPE, CENPI, CENPL, CENPN, CENPU, CEP128, CEP15, CEP55, CEP72, CEP85, CFAP20DC, CFL1, CHD4, CHN1, CHRM2, CHSY3, CIT, CITED2, CLDN23, CLEC1A, CLIP4, CLOCK, CLSPN, CLXN, CNKSR3, CNOT10, CNRIP1, CNTLN, CNTRL, COBLL1, COL11A1, COL12A1, COL1A1, COL1A2, COL3A1, COL5A2, COMMD4, COMMD7, COPRS, COQ2, CPAP, CPNE7, CRABP2, CREB3L1, CSF1, CSRP1, CSRP2, CTDSP2, CTDSPL2, CYBRD1, DBF4B, DCLK2, DCN, DDO, DDX11, DDX31, DEK, DEPDC1B, DHCR24, DHRS3, DIPK1A, DIPK2A, DIRAS2, DIS3L, DKK1, DLC1, DLGAP5, DLX1, DNA2, DNAJB4, DNMT1, DNMT3B, DOCK2, DPYD, DROSHA, DSCC1, DSEL, DZIP1L, E2F2, E2F8, ECM2, ECT2, EDN2, EEIG2, EHD2, ELL2, ELOVL1, EMP2, EMP3, ENAH, EPC1, EPHB4, EPM2A, ERBB2, ERGIC1, ERI2, EZH2, FAAP24, FAM111A, FAM111B, FAM114A2, FAM161A, FAM167B, FAM169A, FAM180A, FAM50B, FANCC, FANCG, FANCL, FANCM, FAP, FAR2, FASLG, FAT1, FAT4, FBXO46, FBXO5, FCRLA, FCRLB, FERMT2, FEZ2, FGF2, FH, FIGN, FKBP9, FLI1, FLNA, FLNB, FLT1, FMN2, FMO2, FN1, FOLR3, FOSL2, FOXE1, FOXE3, FOXF1, FOXF2, FOXL1, FOXO1, FOXP1, FRAS1, FRZB, FZD1, FZD7, GADD45A, GADD45B, GALC, GAP43, GAS7, GATA2, GCNT4, GHITM, GINS3, GJA5, GJD2, GLCCI1, GLI1, GLI2, GLYATL1, GNAO1, GOPC, GPATCH2L, GPC1, GPD2, GPNMB, GPR150, GPR19, GPX7, GRAMD2B, GRAMD4, GREM1, GRIK2, GTSE1, GULP1, H1-1, H1-2, H1-3, H1-5, H1-6, H2AC11, H2AC16, H2AZ2, H2BC12, H2BC15, H2BC17, H2BC21, H2BC5, H3C10, H3C4, H4C7, HAAO, HABP4, HACD1, HADH, HAUS4, HCN3, HEMK2, HES4, HHAT, HHEX, HJURP, HMGB1, HMGB2, HMGN2, HMOX1, HNRNPA1L2, HNRNPF, HOXC11, HRCT1, HROB, HSD17B11, HSPA2, HSPG2, HTR1D, ID1, ID2, ID3, ID4, IER5L, IFFO2, IFIT1, IFIT2, IGFBP3, IGFBP5, IGFBP6, IL12B, IL15, INAFM1, INCENP, INPP4B, INPP5A, INSIG2, INTS7, IQGAP3, IRF2BPL, IRX5, ITGA4, ITGBL1, ITPK1, ITPR3, IVNS1ABP, JADE1, JAM3, JPH2, JUN, KANK1, KANK2, KATNAL1, KAZALD1, KAZN, KCNE4, KCNQ5, KCNRG, KCTD14, KCTD15, KHDRBS3, KIAA1614, KIAA2013, KIF20B, KIF6, KIRREL3, KITLG, KLF4, KLHDC4, KRT19, KRT20, KRT33B, KRT34, KRT7, KRT78, KRT8, KRT80, KRT86, KRTAP4-8, LAMA2, LANCL2, LBR, LCORL, LDB2, LGR4, LHX9, LIMA1, LIMCH1, LIN7A, LIN9, LIPA, LMNB1, LMNB2, LMO4, LMO7, LMOD1, LOX, LRIG3, LRP8, LRRC8A, LRRCC1, LUM, LY6K, LYPD6, LZTS1, MAB21L1, MACIR, MAD2L2, MAF, MAGI2, MAP3K6, MARCKS, MATCAP2, MB, MBNL1, MBOAT1, MCM10, MCM2, MCM3, MCM5, MCM6, MDC1, MED13L, MEGF6, MEIS2, METRNL, MFGE8, MGST1, MKX, MNS1, MTCL1, MTHFD1, MTO1, MTR, MUS81, MYF6, MYL9, MYO16, MYO1C, MYT1L, NAALADL2, NAB2, NAV2, NBEA, NCF2, NDC80, NEDD1, NEIL3, NEK7, NEMP2, NEURL1B, NFIA, NFIX, NGF, NHSL3, NIPA1, NLGN1, NLGN3, NLGN4Y, NLRC5, NMBR, NOD1, NR2F1, NRBF2, NREP, NRL, NSMAF, NT5DC3, NTMT1, NTN3, NUCLEOLIN, NUDT12, NUSAP1, NXNL2, ODAD2, ODF2, OLFML2B, OPTC, OTOGL, OXTR, PABIR2, PABPC4L, PAQR4, PAQR5, PARP16, PAWR, PBK, PBX1, PBX3, PCBP1, PCDH10, PCK2, PCLAF, PCSK1, PDE1A, PDE1C, PDE3A, PDGFA, PDGFC, PDXK, PDZK1IP1, PDZRN3, PEAR1, PGM2, PGPEP1L, PHF19, PHGDH, PHLDA3, PI16, PI4K2B, PIF1, PIMREG, PIP4K2A, PKD1, PKD2, PKMYT1, PKP4, PLAC8, PLB1, PLD4, PLEKHO1, PLK4, PLPP4, PLSCR4, PLXND1, PMP22, POFUT2, POGLUT3, POLE2, POLQ, POLR1E, POU5F1, PPARG, PRAG1, PRELID2, PREX2, PRKCA, PRKD1, PRNP, PRR16, PRXL2C, PSAT1, PSG8, PSIP1, PSMA5, PTCH1, PTER, PTGR3, PTMA, PTN, PTPRC, RAB23, RAD18, RAD21, RARB, RASA4B, RASSF1, RBBP8, RBL1, RBM24, RBM7, RBPMS, RECK, RFWD3, RGS2, RGS7, RHOBTB1, RHOBTB3, RIMKLB, RIPOR2, RMI2, RND3, RNF7, RPL11, RPL26L1, RPS24, RRM2, RTL9, RTTN, RUNX1, RXFP1, SACK1G, SAMD11, SAMD12, SAPCD2, SCD, SCG5, SCN9A, SDC2, SDR42E1, SEMA3A, SEMA3D, SEPSECS, SERPINB1, SERPINB2, SERPINE1, SERTAD2, SERTAD4, SETD4, SFMBT1, SFN, SGCZ, SGK1, SGMS1, SH2D4A, SH3BP4, SH3RF1, SHISA4, SIGIRR, SIM1, SIRPA, SLC16A7, SLC22A16, SLC25A40, SLC26A5, SLC27A3, SLC2A9, SLC36A4, SLC38A11, SLC39A10, SLC4A3, SLC7A11, SLC8A1, SLFN11, SLITRK1, SMAD6, SMIM21, SNN, SNX7, SOCS6, SOX9, SP3, SPAG5, SPAG7, SPAG9, SPC24, SPHKAP, SPIN4, SSBP2, SSPN, SSX2IP, STAT1, STAT5A, STMN1, STPG2, SUGCT, SULF1, SUN1, SUN2, SV2A, SYNJ2, SYNPO2, SYPL2, TAGLN, TBX5, TCF19, TCF4, TEAD4, TENM2, TFAP2A, THBS1, THBS2, THEM6, THRSP, THUMPD2, TIPIN, TLE4, TLR4, TLR6, TMCO4, TMEM117, TMEM135, TMEM200B, TMEM220, TMEM270, TMEM52B, TMEM54, TMEM62, TMEM97, TMPO, TMSB10, TMSB4X, TMTC1, TMTC3, TNRC6C, TNS1, TOP2A, TOX, TRAF5, TRERF1, TRIB3, TRIM34, TRIM43, TRIM45, TRIM59, TRMT9B, TRPC4, TSPAN2, TTF2, TUBA1C, TUBB6, TULP3, TWIST2, TXNDC16, TXNL1, TXNRD1, UBE2T, UBE2V2, UCP2, UNC13A, UNC5CL, USP32, UTRN, VANGL1, VEGFC, VGLL3, VIT, VSIR, WDR76, WEE1, WFDC1, WSB2, XKR5, XYLT1, YEATS4, YIPF5, YPEL4, YWHAH, ZBED5, ZBTB46, ZBTB8A, ZEB1, ZEB2, ZFHX3, ZNF300, ZNF32, ZNF341, ZNF343, ZNF367, ZNF488, ZNF518A, ZNF680, ZNF718, ZNF726, ZNF736, ZNF737, ZNF83, ZNF93, ZP4, ZSCAN31, ZSCAN9, ZWINT
